Paper: PMC12358541
Source: Rummagene, which extracts columns of genes from supplementary tables. Genes are given as human symbols even where the study used another organism, and not in the table's order.

Column: 41598_2025_Article_15068.nxml-Table_7-Gene_Symbol
Genes (12): ZBTB7C SSUH2 PARP16 VOPP1 NFASC PMS1 ABCA3 PPM1F ATP13A2 SIAH3 GUCY1A2 CACNG4

Column: 41598_2025_Article_15068.nxml-Table_7-Gene_Symbol_1
Genes (10): HADH ATR PRKDC DNAH9 SPINT4 CCDC110 NPAS3 PLXNA4 ACR ESYT1
